Paper: PMC9307320 (part 19 of 25)
Source: Rummagene, which extracts columns of genes from supplementary tables. Genes are given as human symbols even where the study used another organism, and not in the table's order.

Column: si_table_5_ddac043.xlsx-macrophage-res-gene
Caption: AMD (n = 9) and control (n = 10) donors across each cell population (**Supplementary Material, Table S5**)  Click here for additional data file
Genes (1428): A2M, ABRACL, ACADVL, ACSL1, ACTB, ACTG1, ACTR2, ACTR3, ADAM9, ADAP2, ADIPOR1, ADM, AGFG1, AGTRAP, AHSA1, AIF1, AKAP13, AKR1A1, AKR1B1, ALDH1A1, ALDH2, ALOX5, ALOX5AP, AMD1, ANAPC11, ANAPC16, ANP32A, ANP32B, ANXA1, ANXA11, ANXA2, ANXA5, ANXA7, AP1B1, AP1S2, AP2A2, AP2M1, AP2S1, APEX1, APLP2, APMAP, APOC1, APOE, APP, APRT, AREG, ARF1, ARF3, ARF4, ARF5, ARF6, ARHGAP18, ARHGDIA, ARHGDIB, ARL2, ARL4C, ARL6IP1, ARL6IP4, ARL6IP5, ARL8A, ARLN, ARPC1B, ARPC2, ARPC3, ARPC4, ARPC5, ARPP19, ARRB2, ARRDC3, ASAH1, ATF3, ATF4, ATG3, ATOX1, ATP1A1, ATP1B1, ATP1B3, ATP5F1A, ATP5F1B, ATP5F1C, ATP5F1D, ATP5F1E, ATP5IF1, ATP5MC1, ATP5MC2, ATP5MC3, ATP5ME, ATP5MF, ATP5MG, ATP5MJ, ATP5MK, ATP5PB, ATP5PD, ATP5PF, ATP5PO, ATP6AP1, ATP6AP2, ATP6V0B, ATP6V0D1, ATP6V0E1, ATP6V1B2, ATP6V1E1, ATP6V1F, ATP6V1G1, ATRAID, AURKAIP1, B2M, B4GALT1, BAG1, BAG3, BANF1, BASP1, BAX, BAZ1A, BBLN, BCAP31, BCAT1, BCL2A1, BCLAF1, BEX4, BID, BLOC1S1, BLVRA, BLVRB, BMP2K, BNIP2, BNIP3L, BRD2, BRD7, BRI3, BRK1, BSG, BST2, BTF3, BTF3L4, BTG1, BTG2, BUD31, BZW1, C11orf58, C12orf57, C19orf53, C1D, C1QA, C1QB, C1QBP, C1QC, C1orf162, C2, C3AR1, C5AR1, CAB39, CACYBP, CALM1, CALM2, CALM3, CALR, CANX, CAP1, CAPNS1, CAPZA1, CAPZA2, CAPZB, CARD16, CASP1, CASP4, CAST, CAT, CBR1, CBX3, CCDC152, CCDC47, CCDC50, CCL2, CCL20, CCL3, CCL3L1, CCL4, CCL4L2, CCNI, CCT2, CCT3, CCT4, CCT5, CCT6A, CCT7, CCT8, CD14, CD163, CD164, CD209, CD302, CD36, CD37, CD4, CD44, CD53, CD55, CD59, CD63, CD68, CD74, CD81, CD83, CD86, CD93, CD99, CDC37, CDC42, CDK2AP2, CDKN1A, CDV3, CEBPB, CEBPD, CELF2, CENPX, CFD, CFL1, CHCHD10, CHCHD2, CHCHD7, CHMP2A, CHMP3, CHMP4B, CHMP5, CIAO2A, CIAO2B, CIB1, CIRBP, CISD2, CITED2, CKLF, CKS2, CLEC2B, CLEC4E, CLEC7A, CLIC1, CLTA, CLTC, CLU, CMPK1, CMTM3, CMTM6, CNBP, CNDP2, CNIH4, CNPY3, COLEC12, COMMD6, COMT, COPE, COPS9, COPZ1, CORO1A, COTL1, COX14, COX17, COX4I1, COX5A, COX5B, COX6A1, COX6B1, COX6C, COX7A2, COX7A2L, COX7B, COX7C, COX8A, COXFA4, CPM, CPQ, CPVL, CREG1, CREM, CRTAP, CRYL1, CSDE1, CSF1R, CSNK2B, CST3, CSTB, CTDNEP1, CTNNB1, CTSB, CTSC, CTSD, CTSH, CTSL, CTSS, CTSZ, CUTA, CWC15, CXCL1, CXCL12, CXCL16, CXCL2, CXCL3, CXCL8, CYBA, CYBB, CYCS, CYFIP1, CYRIA, CYRIB, DAB2, DAD1, DAZAP2, DBI, DBNL, DDAH2, DDIT3, DDIT4, DDOST, DDT, DDX17, DDX18, DDX21, DDX24, DDX3X, DDX46, DDX5, DEK, DHRS7, DNAJA1, DNAJA4, DNAJB1, DNAJB11, DNAJB4, DNAJB6, DNAJC15, DNAJC3, DNAJC8, DNPH1, DPP7, DPYSL2, DRAM2, DRAP1, DSE, DSTN, DUSP1, DUSP2, DUT, DYNC1I2, DYNLL1, DYNLRB1, DYNLT1, EBI3, ECH1, ECHS1, EDF1, EEF1A1, EEF1B2, EEF1D, EEF2, EFHD2, EGFL7, EGR1, EID1, EIF1, EIF1AX, EIF1B, EIF2S2, EIF2S3, EIF3A, EIF3D, EIF3E, EIF3F, EIF3G, EIF3H, EIF3I, EIF3J, EIF3K, EIF3L, EIF3M, EIF4A2, EIF4A3, EIF4B, EIF4G2, EIF4H, EIF5, EIF5A, EIF5B, ELF1, ELOB, ELOC, EMB, EMP3, ENG, ENO1, ENSA, ENY2, EPB41L2, EPB41L3, EPS15, EPSTI1, ERCC1, EREG, ERH, ERP29, ERP44, ESD, ETFA, ETFB, ETS2, EVI2A, EVI2B, EZR, F13A1, FABP4, FABP5, FAM50A, FAU, FCER1G, FCGR1A, FCGR2A, FCGR2B, FCGR3A, FCGRT, FCHO2, FERMT3, FEZ2, FGL2, FIS1, FKBP1A, FKBP2, FKBP4, FKBP5, FKBP8, FLOT1, FNBP1, FOLR2, FOS, FOSB, FPR1, FTH1, FTL, FUCA1, FUCA2, FUS, FXR1, FXYD5, FYB1, G0S2, GABARAPL2, GADD45B, GADD45GIP1, GAPDH, GAS6, GASK1B, GCA, GDI2, GHITM, GIMAP4, GIMAP7, GLIPR1, GLRX, GLUL, GMFG, GNAI2, GNAI3, GNAS, GNB1, GNB2, GNG2, GNG5, GNPDA1, GOLGA4, GPI, GPR183, GPR34, GPSM3, GPX4, GRB2, GRINA, GRN, GSN, GSPT1, GSTK1, GSTO1, GSTP1, GTF2A2, GTF3A, GTF3C6, GUK1, GYPC, H1-10, H2AJ, H2AZ1, H2AZ2, H3-3A, H3-3B, H4C3, HADHA, HADHB, HBA1, HBA2, HBB, HBEGF, HCK, HCLS1, HCST, HDLBP, HEBP1, HEBP2, HERPUD1, HEXA, HEXB, HIF1A, HIGD2A, HINT1, HIPK3, HLA-A, HLA-B, HLA-C, HLA-DMA, HLA-DMB, HLA-DPA1, HLA-DPB1, HLA-DQA1, HLA-DQB1, HLA-DRA, HLA-DRB1, HLA-DRB5, HLA-E, HM13, HMGB1, HMGB2, HMGN1, HMGN2, HMGN3, HMOX1, HNMT, HNRNPA1, HNRNPA2B1, HNRNPA3, HNRNPAB, HNRNPC, HNRNPD, HNRNPDL, HNRNPF, HNRNPH1, HNRNPH3, HNRNPK, HNRNPM, HNRNPR, HNRNPU, HSBP1, HSD17B4, HSP90AA1, HSP90AB1, HSP90B1, HSPA1A, HSPA1B, HSPA5, HSPA6, HSPA8, HSPA9, HSPB1, HSPD1, HSPE1, HSPH1, ICAM1, ID2, ID3, IDH1, IDI1, IER2, IER3, IER5, IFI16, IFI27, IFI27L2, IFI6, IFITM2, IFITM3, IFNAR1, IFNGR1, IFNGR2, IGF1, IGFBP4, IGSF21, IGSF6, IK, IL13RA1, IL18, IL1B, IL1RN, IL2RA, IL6ST, ILF2, INSIG1, IQGAP1, IQGAP2, IRF1, ISCU, ISG15, ITGB1, ITGB2, ITM2B, IVNS1ABP, JAK1, JPT1, JTB, JUN, JUNB, JUND, KCTD12, KDELR1, KDELR2, KHDRBS1, KIF5B, KLF2, KLF4, KLF6, KPNB1, KRT10, KRTCAP2, KTN1, LAIR1, LAMP1, LAMP2, LAMTOR1, LAMTOR2, LAMTOR4, LAMTOR5, LAP3, LAPTM4A, LAPTM5, LCP1, LDHA, LDHB, LEPROT, LGALS1, LGALS3, LGALS9, LGMN, LIPA, LITAF, LMAN1, LMAN2, LMNA, LRPAP1, LRRFIP1, LSM3, LSM4, LSM7, LST1, LTAP1, LY6E, LY86, LY96, LYN, LYVE1, LYZ, M6PR, MACROH2A1, MAF, MAFB, MAGT1, MAN1A1, MANF, MAP1LC3B, MAP3K8, MAPRE1, MARCHF2, MARCKS, MARCO, MBD2, MBNL1, MCL1, MCOLN1, MDH1, MDH2, ME2, MEF2A, MEF2C, METAP2, METRNL, METTL26, MFSD1, MGAT1, MGAT4A, MGP, MGST2, MGST3, MICOS10, MICOS13, MIF, MLEC, MNDA, MOB1A, MORF4L1, MORF4L2, MPC1, MPC2, MPEG1, MPHOSPH6, MPP1, MRC1, MRFAP1, MRPL18, MRPL20, MRPL33, MRPL51, MRPL52, MRPL57, MRPS21, MS4A4A, MS4A6A, MS4A7, MSN, MSR1, MSRB2, MT-ATP6, MT-ATP8, MT-CO1, MT-CO2, MT-CO3, MT-CYB, MT-ND1, MT-ND2, MT-ND3, MT-ND4, MT-ND4L, MT-ND5, MT-ND6, MT1X, MT2A, MTCH1, MTDH, MTPN, MTSS1, MYDGF, MYH9, MYL12A, MYL12B, MYL6, MYO5A, MZT2B, NAA38, NACA, NAGK, NAIP, NAMPT, NANS, NAP1L1, NARS1, NASP, NCF2, NCF4, NCKAP1L, NCOA4, NDFIP1, NDUFA1, NDUFA11, NDUFA12, NDUFA13, NDUFA2, NDUFA3, NDUFA5, NDUFA6, NDUFAB1, NDUFAF3, NDUFB1, NDUFB10, NDUFB11, NDUFB2, NDUFB3, NDUFB4, NDUFB5, NDUFB7, NDUFB8, NDUFB9, NDUFC1, NDUFC2, NDUFS5, NDUFS6, NDUFS7, NDUFS8, NEDD8, NENF, NFE2L2, NFIC, NFKB1, NFKBIA, NFKBIZ, NHP2, NICOL1, NINJ1, NIPSNAP2, NOL7, NOP10, NOP53, NPC2, NPL, NPM1, NR4A1, NR4A2, NRP1, NSA2, NUCB1, NUCB2, NUCKS1, NUCLEOLIN, NUDC, NUP214, OAZ1, OAZ2, OCIAD1, OGFRL1, ORMDL1, OS9, OST4, OSTC, OSTF1, P4HA1, P4HB, PA2G4, PABPC1, PABPC4, PAIP2, PAK2, PAPOLA, PARK7, PARP1, PARVB, PARVG, PCBD1, PCBP1, PCBP2, PCNP, PDAP1, PDCD5, PDE4B, PDIA3, PDIA4, PDIA6, PDK4, PDXK, PEBP1, PEPD, PET100, PFDN1, PFDN2, PFDN5, PFKFB3, PFN1, PGAM1, PGK1, PGLS, PHB1, PHC2, PHPT1, PICALM, PIK3AP1, PILRA, PIP4K2A, PJA2, PKM, PLAUR, PLD3, PLEK, PLEKHB2, PLEKHO1, PLIN2, PLSCR1, PLTP, PLXDC2, PMP22, PNRC1, PNRC2, POLR2E, POLR2J, POLR2L, POMP, PPA1, PPDPF, PPIA, PPIB, PPIG, PPP1CA, PPP1CB, PPP1R14B, PPP1R15A, PPP1R18, PPP4C, PPT1, PRDX1, PRDX2, PRDX3, PRDX5, PRDX6, PRELID1, PREX1, PRKAR1A, PRMT2, PRNP, PRPF38B, PRPF40A, PRR13, PRRC2C, PSAP, PSMA1, PSMA2, PSMA3, PSMA4, PSMA5, PSMA7, PSMB1, PSMB2, PSMB3, PSMB4, PSMB6, PSMB7, PSMB8, PSMB9, PSMC1, PSMC3, PSMC4, PSMC5, PSMD4, PSMD7, PSMD8, PSME1, PSME2, PTEN, PTGES3, PTMA, PTMS, PTP4A2, PTPN18, PTPN2, PTPN6, PTPRC, PTPRE, PTTG1IP, PYCARD, PYGL, QKI, RAB10, RAB11A, RAB13, RAB14, RAB1A, RAB20, RAB2A, RAB31, RAB32, RAB5C, RAB5IF, RAB7A, RAB8A, RAB8B, RABAC1, RAC1, RAC2, RACK1, RAD21, RAD23A, RALBP1, RAN, RANBP1, RAP1A, RAP1B, RAP2B, RASSF4, RB1, RBIS, RBM17, RBM25, RBM3, RBM39, RBM8A, RBMS1, RBMX, RBP7, RBPJ, RBX1, RCAN1, RCSD1, RDX, REEP5, REL, RER1, REX1BD, RGL1, RGS1, RGS10, RGS19, RGS2, RHEB, RHOA, RHOB, RHOC, RHOG, RHOQ, RILPL2, RNASE1, RNASE6, RNASET2, RND3, RNF13, RNF130, RNF144B, RNF149, RNF181, RNF7, RNH1, ROCK1, ROMO1, RPL10, RPL10A, RPL11, RPL12, RPL13, RPL13A, RPL14, RPL15, RPL17, RPL18, RPL18A, RPL19, RPL21, RPL22, RPL22L1, RPL23, RPL23A, RPL24, RPL26, RPL27, RPL27A, RPL28, RPL29, RPL3, RPL30, RPL31, RPL32, RPL34, RPL35, RPL35A, RPL36, RPL36A, RPL36AL, RPL37, RPL37A, RPL38, RPL39, RPL4, RPL41, RPL5, RPL6, RPL7, RPL7A, RPL8, RPL9, RPLP0, RPLP1, RPLP2, RPN1, RPN2, RPS10, RPS11, RPS12, RPS13, RPS14, RPS15, RPS15A, RPS16, RPS17, RPS18, RPS19, RPS19BP1, RPS2, RPS20, RPS21, RPS23, RPS24, RPS25, RPS26, RPS27, RPS27A, RPS27L, RPS28, RPS29, RPS3, RPS3A, RPS4X, RPS4Y1, RPS5, RPS6, RPS7, RPS8, RPS9, RPSA, RSL1D1, RSL24D1, RSRC2, RTF2, RTN3, RTN4, RTRAF, RWDD1, S100A10, S100A11, S100A4, S100A6, S100A8, S100A9, SAMHD1, SAMSN1, SAP18, SAP30, SARAF, SAT1, SBDS, SCAF11, SCAMP2, SCARB2, SCN1B, SCP2, SDCBP, SDF2L1, SDF4, SDHB, SDHC, SDHD, SEC11A, SEC11C, SEC14L1, SEC61B, SEC61G, SEC62, SEC63, SELENOF, SELENOH, SELENOK, SELENOP, SELENOS, SELENOT, SELENOW, SEM1, SEPTIN7, SERBP1, SERF2, SERINC1, SERP1, SERPINA1, SERPINB1, SERPINB6, SERPING1, SERTAD1, SESN1, SET, SF3B1, SF3B2, SF3B5, SF3B6, SFPQ, SFT2D1, SGK1, SH3BGRL, SH3BGRL3, SH3BP5, SH3GLB1, SHTN1, SKAP2, SKP1, SLA, SLC11A1, SLC1A3, SLC25A3, SLC25A5, SLC25A6, SLC2A3, SLC39A1, SLC3A2, SLC40A1, SLCO2B1, SLIRP, SMAP2, SMDT1, SMIM26, SMS, SNAP23, SNF8, SNRNP70, SNRPB, SNRPB2, SNRPC, SNRPD1, SNRPD2, SNRPD3, SNRPE, SNRPF, SNRPG, SNU13, SNX10, SNX17, SNX2, SNX3, SNX5, SNX6, SNX9, SOCS3, SOD1, SOD2, SON, SP100, SPARCL1, SPATS2L, SPCS1, SPCS2, SPCS3, SPG21, SPI1, SPP1, SQSTM1, SRGN, SRI, SRM, SRP14, SRP72, SRP9, SRRM1, SRRM2, SRSF11, SRSF2, SRSF3, SRSF5, SRSF7, SRSF9, SSB, SSBP1, SSR1, SSR2, SSR3, SSR4, SSU72, ST13, STAB1, STAT1, STAT3, STAU1, STIP1, STK17B, STMN1, STMP1, STOM, STX7, SUB1, SUCLG2, SUMO1, SUMO2, SUMO3, SYAP1, SYNCRIP, SYNGR2, TACC1, TAGLN2, TALDO1, TAOK3, TAPBP, TAX1BP1, TBCA, TBXAS1, TCEA1, TCEAL3, TCEAL4, TCF25, TCF4, TCN2, TCP1, TECR, TGFB1, TGFBI, TGFBR2, TGOLN2, THBS1, THEMIS2, THRAP3, TIMM13, TIMM8B, TIMP1, TIMP2, TIMP3, TKT, TLE5, TLN1, TM9SF3, TMA7, TMBIM1, TMBIM4, TMBIM6, TMCO1, TMED10, TMED2, TMED5, TMED9, TMEM123, TMEM147, TMEM14B, TMEM14C, TMEM167A, TMEM176A, TMEM176B, TMEM219, TMEM230, TMEM256, TMEM258, TMEM50A, TMEM59, TMEM70, TMSB10, TMSB4X, TNF, TNFAIP2, TNFAIP3, TNFAIP8, TNFRSF1A, TNFRSF1B, TNFSF12, TOMM20, TOMM7, TOP1, TPI1, TPM3, TPM4, TPP1, TPT1, TRA2B, TRAM1, TRAPPC1, TRIR, TRMT1, TRMT112, TSC22D3, TSPAN4, TSPO, TUBA1A, TUBA1B, TUBA1C, TUBB, TUBB4B, TUFM, TXN, TXN2, TXNDC12, TXNDC17, TXNIP, TXNL4A, TYMP, TYROBP, UBA52, UBALD2, UBB, UBC, UBE2B, UBE2D2, UBE2D3, UBE2I, UBE2L3, UBE2L6, UBE2M, UBE2S, UBL5, UBXN1, UBXN4, UCP2, UFC1, UGP2, UPP1, UQCR10, UQCR11, UQCRB, UQCRC1, UQCRC2, UQCRH, UQCRQ, USF2, UXT, VAMP3, VAMP5, VAMP8, VAPA, VASP, VCP, VDAC1, VDAC2, VEGFB, VIM, VMP1, VPS28, VPS29, VPS35, VSIG4, VSIR, VTI1B, WAS, WASF2, WASHC4, WDR1, WDR83OS, WIPF1, WLS, WSB1, WTAP, XBP1, XRCC5, XRCC6, XRN2, YBX1, YBX3, YWHAB, YWHAE, YWHAG, YWHAH, YWHAQ, YWHAZ, ZC3H15, ZEB2, ZFAND2A, ZFAND5, ZFP36, ZFP36L1, ZFP36L2, ZNF706, ZNHIT1, ZYX

Column: si_table_5_ddac043.xlsx-macrophage-res-ensembl_id
Caption: AMD (n = 9) and control (n = 10) donors across each cell population (**Supplementary Material, Table S5**)  Click here for additional data file
Genes (1415): A2M, ABRACL, ACADVL, ACSL1, ACTB, ACTG1, ACTR2, ACTR3, ADAM9, ADAP2, ADIPOR1, ADM, AGFG1, AGTRAP, AHSA1, AIF1, AKAP13, AKR1A1, AKR1B1, ALDH1A1, ALDH2, ALOX5, ALOX5AP, AMD1, ANAPC11, ANAPC16, ANP32A, ANP32B, ANXA1, ANXA11, ANXA2, ANXA5, ANXA7, AP1B1, AP1S2, AP2A2, AP2M1, AP2S1, APEX1, APLP2, APMAP, APOC1, APOE, APP, APRT, AREG, ARF1, ARF3, ARF4, ARF5, ARF6, ARHGAP18, ARHGDIA, ARHGDIB, ARL2, ARL4C, ARL6IP1, ARL6IP4, ARL6IP5, ARL8A, ARLN, ARPC1B, ARPC2, ARPC3, ARPC4, ARPC5, ARPP19, ARRB2, ARRDC3, ASAH1, ATF3, ATF4, ATG3, ATOX1, ATP1A1, ATP1B1, ATP1B3, ATP5F1A, ATP5F1B, ATP5F1C, ATP5F1D, ATP5F1E, ATP5IF1, ATP5MC1, ATP5MC2, ATP5MC3, ATP5ME, ATP5MF, ATP5MG, ATP5MJ, ATP5MK, ATP5PB, ATP5PD, ATP5PF, ATP5PO, ATP6AP1, ATP6AP2, ATP6V0B, ATP6V0D1, ATP6V0E1, ATP6V1B2, ATP6V1E1, ATP6V1F, ATP6V1G1, ATRAID, AURKAIP1, B2M, B4GALT1, BAG1, BAG3, BANF1, BASP1, BAX, BAZ1A, BBLN, BCAP31, BCAT1, BCL2A1, BCLAF1, BEX4, BID, BLOC1S1, BLVRA, BLVRB, BMP2K, BNIP2, BNIP3L, BRD2, BRD7, BRI3, BRK1, BSG, BST2, BTF3, BTF3L4, BTG1, BTG2, BUD31, BZW1, C11orf58, C12orf57, C19orf53, C1D, C1QA, C1QB, C1QBP, C1QC, C1orf162, C2, C3AR1, C5AR1, CAB39, CACYBP, CALM1, CALM2, CALM3, CALR, CANX, CAP1, CAPNS1, CAPZA1, CAPZA2, CAPZB, CARD16, CASP1, CASP4, CAST, CAT, CBR1, CBX3, CCDC152, CCDC47, CCDC50, CCL2, CCL20, CCL3, CCL3L3, CCL4, CCL4L2, CCNI, CCT2, CCT3, CCT4, CCT5, CCT6A, CCT7, CCT8, CD14, CD163, CD164, CD209, CD302, CD36, CD37, CD4, CD44, CD53, CD55, CD59, CD63, CD68, CD74, CD81, CD83, CD86, CD93, CD99, CDC37, CDC42, CDK2AP2, CDKN1A, CDV3, CEBPB, CEBPD, CELF2, CENPX, CFD, CFL1, CHCHD10, CHCHD2, CHCHD7, CHMP2A, CHMP3, CHMP4B, CHMP5, CIAO2A, CIAO2B, CIB1, CIRBP, CISD2, CITED2, CKLF, CKS2, CLEC2B, CLEC4E, CLEC7A, CLIC1, CLTA, CLTC, CLU, CMPK1, CMTM3, CMTM6, CNBP, CNDP2, CNIH4, CNPY3, COLEC12, COMMD6, COMT, COPE, COPS9, COPZ1, CORO1A, COTL1, COX14, COX17, COX4I1, COX5A, COX5B, COX6A1, COX6B1, COX6C, COX7A2, COX7A2L, COX7B, COX7C, COX8A, COXFA4, CPM, CPQ, CPVL, CREG1, CREM, CRTAP, CRYL1, CSDE1, CSF1R, CSNK2B, CST3, CSTB, CTDNEP1, CTNNB1, CTSB, CTSC, CTSD, CTSH, CTSL, CTSS, CTSZ, CUTA, CWC15, CXCL1, CXCL12, CXCL16, CXCL2, CXCL3, CXCL8, CYBA, CYBB, CYCS, CYFIP1, CYRIA, CYRIB, DAB2, DAD1, DAZAP2, DBI, DBNL, DDAH2, DDIT3, DDIT4, DDOST, DDT, DDX17, DDX18, DDX21, DDX24, DDX3X, DDX46, DDX5, DEK, DHRS7, DNAJA1, DNAJA4, DNAJB1, DNAJB11, DNAJB4, DNAJB6, DNAJC15, DNAJC3, DNAJC8, DNPH1, DPP7, DPYSL2, DRAM2, DRAP1, DSE, DSTN, DUSP1, DUSP2, DUT, DYNC1I2, DYNLL1, DYNLRB1, DYNLT1, EBI3, ECH1, ECHS1, EDF1, EEF1A1, EEF1B2, EEF1D, EEF2, EFHD2, EGFL7, EGR1, EID1, EIF1, EIF1AX, EIF1B, EIF2S2, EIF2S3, EIF3A, EIF3D, EIF3E, EIF3F, EIF3G, EIF3H, EIF3I, EIF3J, EIF3K, EIF3L, EIF3M, EIF4A2, EIF4A3, EIF4B, EIF4G2, EIF4H, EIF5, EIF5A, EIF5B, ELF1, ELOB, ELOC, EMB, EMP3, ENG, ENO1, ENSA, ENY2, EPB41L2, EPB41L3, EPS15, EPSTI1, ERCC1, EREG, ERH, ERP29, ERP44, ESD, ETFA, ETFB, ETS2, EVI2A, EVI2B, EZR, F13A1, FABP4, FABP5, FAM50A, FAU, FCER1G, FCGR1A, FCGR2A, FCGR2B, FCGR3A, FCGRT, FCHO2, FERMT3, FEZ2, FGL2, FIS1, FKBP1A, FKBP2, FKBP4, FKBP5, FKBP8, FLOT1, FNBP1, FOLR2, FOS, FOSB, FPR1, FTH1, FTL, FUCA1, FUCA2, FUS, FXR1, FXYD5, FYB1, G0S2, GABARAPL2, GADD45B, GADD45GIP1, GAPDH, GAS6, GASK1B, GCA, GDI2, GHITM, GIMAP4, GIMAP7, GLIPR1, GLRX, GLUL, GMFG, GNAI2, GNAI3, GNAS, GNB1, GNB2, GNG2, GNG5, GNPDA1, GOLGA4, GPI, GPR183, GPR34, GPSM3, GPX4, GRB2, GRINA, GRN, GSN, GSPT1, GSTK1, GSTO1, GSTP1, GTF2A2, GTF3A, GTF3C6, GUK1, GYPC, H1-10, H2AJ, H2AZ1, H2AZ2, H3-3A, H3-3B, H4C3, HADHA, HADHB, HBA1, HBA2, HBB, HBEGF, HCK, HCLS1, HCST, HDLBP, HEBP1, HEBP2, HERPUD1, HEXA, HEXB, HIF1A, HIGD2A, HINT1, HIPK3, HLA-A, HLA-B, HLA-C, HLA-DMA, HLA-DMB, HLA-DPA1, HLA-DPB1, HLA-DQA1, HLA-DQB1, HLA-DRA, HLA-DRB1, HLA-DRB5, HLA-E, HM13, HMGB1, HMGB2, HMGN1, HMGN2, HMGN3, HMOX1, HNMT, HNRNPA1, HNRNPA2B1, HNRNPA3, HNRNPAB, HNRNPC, HNRNPD, HNRNPDL, HNRNPF, HNRNPH1, HNRNPH3, HNRNPK, HNRNPM, HNRNPR, HNRNPU, HSBP1, HSD17B4, HSP90AA1, HSP90AB1, HSP90B1, HSPA1A, HSPA1B, HSPA5, HSPA6, HSPA8, HSPA9, HSPB1, HSPD1, HSPE1, HSPH1, ICAM1, ID2, ID3, IDH1, IDI1, IER2, IER3, IER5, IFI16, IFI27, IFI27L2, IFI6, IFITM2, IFITM3, IFNAR1, IFNGR1, IFNGR2, IGF1, IGFBP4, IGSF21, IGSF6, IK, IL13RA1, IL18, IL1B, IL1RN, IL2RA, IL6ST, ILF2, INSIG1, IQGAP1, IQGAP2, IRF1, ISCU, ISG15, ITGB1, ITGB2, ITM2B, IVNS1ABP, JAK1, JPT1, JTB, JUN, JUNB, JUND, KCTD12, KDELR1, KDELR2, KHDRBS1, KIF5B, KLF2, KLF4, KLF6, KPNB1, KRT10, KRTCAP2, KTN1, LAIR1, LAMP1, LAMP2, LAMTOR1, LAMTOR2, LAMTOR4, LAMTOR5, LAP3, LAPTM4A, LAPTM5, LCP1, LDHA, LDHB, LEPROT, LGALS1, LGALS3, LGALS9, LGMN, LIPA, LITAF, LMAN1, LMAN2, LMNA, LRPAP1, LRRFIP1, LSM3, LSM4, LSM7, LST1, LTAP1, LY6E, LY86, LY96, LYN, LYVE1, LYZ, M6PR, MACROH2A1, MAF, MAFB, MAGT1, MAN1A1, MANF, MAP1LC3B, MAP3K8, MAPRE1, MARCHF2, MARCKS, MARCO, MBD2, MBNL1, MCL1, MCOLN1, MDH1, MDH2, ME2, MEF2A, MEF2C, METAP2, METRNL, METTL26, MFSD1, MGAT1, MGAT4A, MGP, MGST2, MGST3, MICOS10, MICOS13, MIF, MLEC, MNDA, MOB1A, MORF4L1, MORF4L2, MPC1, MPC2, MPEG1, MPHOSPH6, MPP1, MRC1, MRFAP1, MRPL18, MRPL20, MRPL33, MRPL51, MRPL52, MRPL57, MRPS21, MS4A4A, MS4A6A, MS4A7, MSN, MSR1, MSRB2, MT1X, MT2A, MTCH1, MTDH, MTPN, MTSS1, MYDGF, MYH9, MYL12A, MYL12B, MYL6, MYO5A, MZT2B, NAA38, NACA, NAGK, NAIP, NAMPT, NANS, NAP1L1, NARS1, NASP, NCF2, NCF4, NCKAP1L, NCOA4, NDFIP1, NDUFA1, NDUFA11, NDUFA12, NDUFA13, NDUFA2, NDUFA3, NDUFA5, NDUFA6, NDUFAB1, NDUFAF3, NDUFB1, NDUFB10, NDUFB11, NDUFB2, NDUFB3, NDUFB4, NDUFB5, NDUFB7, NDUFB8, NDUFB9, NDUFC1, NDUFC2, NDUFS5, NDUFS6, NDUFS7, NDUFS8, NEDD8, NENF, NFE2L2, NFIC, NFKB1, NFKBIA, NFKBIZ, NHP2, NICOL1, NINJ1, NIPSNAP2, NOL7, NOP10, NOP53, NPC2, NPL, NPM1, NR4A1, NR4A2, NRP1, NSA2, NUCB1, NUCB2, NUCKS1, NUCLEOLIN, NUDC, NUP214, OAZ1, OAZ2, OCIAD1, OGFRL1, ORMDL1, OS9, OST4, OSTC, OSTF1, P4HA1, P4HB, PA2G4, PABPC1, PABPC4, PAIP2, PAK2, PAPOLA, PARK7, PARP1, PARVB, PARVG, PCBD1, PCBP1, PCBP2, PCNP, PDAP1, PDCD5, PDE4B, PDIA3, PDIA4, PDIA6, PDK4, PDXK, PEBP1, PEPD, PET100, PFDN1, PFDN2, PFDN5, PFKFB3, PFN1, PGAM1, PGK1, PGLS, PHB1, PHC2, PHPT1, PICALM, PIK3AP1, PILRA, PIP4K2A, PJA2, PKM, PLAUR, PLD3, PLEK, PLEKHB2, PLEKHO1, PLIN2, PLSCR1, PLTP, PLXDC2, PMP22, PNRC1, PNRC2, POLR2E, POLR2J, POLR2L, POMP, PPA1, PPDPF, PPIA, PPIB, PPIG, PPP1CA, PPP1CB, PPP1R14B, PPP1R15A, PPP1R18, PPP4C, PPT1, PRDX1, PRDX2, PRDX3, PRDX5, PRDX6, PRELID1, PREX1, PRKAR1A, PRMT2, PRNP, PRPF38B, PRPF40A, PRR13, PRRC2C, PSAP, PSMA1, PSMA2, PSMA3, PSMA4, PSMA5, PSMA7, PSMB1, PSMB2, PSMB3, PSMB4, PSMB6, PSMB7, PSMB8, PSMB9, PSMC1, PSMC3, PSMC4, PSMC5, PSMD4, PSMD7, PSMD8, PSME1, PSME2, PTEN, PTGES3, PTMA, PTMS, PTP4A2, PTPN18, PTPN2, PTPN6, PTPRC, PTPRE, PTTG1IP, PYCARD, PYGL, QKI, RAB10, RAB11A, RAB13, RAB14, RAB1A, RAB20, RAB2A, RAB31, RAB32, RAB5C, RAB5IF, RAB7A, RAB8A, RAB8B, RABAC1, RAC1, RAC2, RACK1, RAD21, RAD23A, RALBP1, RAN, RANBP1, RAP1A, RAP1B, RAP2B, RASSF4, RB1, RBIS, RBM17, RBM25, RBM3, RBM39, RBM8A, RBMS1, RBMX, RBP7, RBPJ, RBX1, RCAN1, RCSD1, RDX, REEP5, REL, RER1, REX1BD, RGL1, RGS1, RGS10, RGS19, RGS2, RHEB, RHOA, RHOB, RHOC, RHOG, RHOQ, RILPL2, RNASE1, RNASE6, RNASET2, RND3, RNF13, RNF130, RNF144B, RNF149, RNF181, RNF7, RNH1, ROCK1, ROMO1, RPL10, RPL10A, RPL11, RPL12, RPL13, RPL13A, RPL14, RPL15, RPL17, RPL18, RPL18A, RPL19, RPL21, RPL22, RPL22L1, RPL23, RPL23A, RPL24, RPL26, RPL27, RPL27A, RPL28, RPL29, RPL3, RPL30, RPL31, RPL32, RPL34, RPL35, RPL35A, RPL36, RPL36A, RPL36AL, RPL37, RPL37A, RPL38, RPL39, RPL4, RPL41, RPL5, RPL6, RPL7, RPL7A, RPL8, RPL9, RPLP0, RPLP1, RPLP2, RPN1, RPN2, RPS10, RPS11, RPS12, RPS13, RPS14, RPS15, RPS15A, RPS16, RPS17, RPS18, RPS19, RPS19BP1, RPS2, RPS20, RPS21, RPS23, RPS24, RPS25, RPS26, RPS27, RPS27A, RPS27L, RPS28, RPS29, RPS3, RPS3A, RPS4X, RPS4Y1, RPS5, RPS6, RPS7, RPS8, RPS9, RPSA, RSL1D1, RSL24D1, RSRC2, RTF2, RTN3, RTN4, RTRAF, RWDD1, S100A10, S100A11, S100A4, S100A6, S100A8, S100A9, SAMHD1, SAMSN1, SAP18, SAP30, SARAF, SAT1, SBDS, SCAF11, SCAMP2, SCARB2, SCN1B, SCP2, SDCBP, SDF2L1, SDF4, SDHB, SDHC, SDHD, SEC11A, SEC11C, SEC14L1, SEC61B, SEC61G, SEC62, SEC63, SELENOF, SELENOH, SELENOK, SELENOP, SELENOS, SELENOT, SELENOW, SEM1, SEPTIN2, SEPTIN7, SERBP1, SERF2, SERINC1, SERP1, SERPINA1, SERPINB1, SERPINB6, SERPING1, SERTAD1, SESN1, SET, SF3B1, SF3B2, SF3B5, SF3B6, SFPQ, SFT2D1, SGK1, SH3BGRL, SH3BGRL3, SH3BP5, SH3GLB1, SHTN1, SKAP2, SKP1, SLA, SLC11A1, SLC1A3, SLC25A3, SLC25A5, SLC25A6, SLC2A3, SLC39A1, SLC3A2, SLC40A1, SLCO2B1, SLIRP, SMAP2, SMDT1, SMIM26, SMS, SNAP23, SNF8, SNRNP70, SNRPB, SNRPB2, SNRPC, SNRPD1, SNRPD2, SNRPD3, SNRPE, SNRPF, SNRPG, SNU13, SNX10, SNX17, SNX2, SNX3, SNX5, SNX6, SNX9, SOCS3, SOD1, SON, SP100, SPARCL1, SPATS2L, SPCS1, SPCS2, SPCS3, SPG21, SPI1, SPP1, SQSTM1, SRGN, SRI, SRM, SRP14, SRP72, SRP9, SRRM1, SRRM2, SRSF11, SRSF2, SRSF3, SRSF5, SRSF7, SRSF9, SSB, SSBP1, SSR1, SSR2, SSR3, SSR4, SSU72, ST13, STAB1, STAT1, STAT3, STAU1, STIP1, STK17B, STMN1, STMP1, STOM, STX7, SUB1, SUCLG2, SUMO1, SUMO2, SUMO3, SYAP1, SYNCRIP, SYNGR2, TACC1, TAGLN2, TALDO1, TAOK3, TAPBP, TAX1BP1, TBCA, TBXAS1, TCEA1, TCEAL3, TCEAL4, TCF25, TCF4, TCN2, TCP1, TECR, TGFB1, TGFBI, TGFBR2, TGOLN2, THBS1, THEMIS2, THRAP3, TIMM13, TIMM8B, TIMP1, TIMP2, TIMP3, TKT, TLE5, TLN1, TM9SF3, TMA7, TMBIM1, TMBIM4, TMBIM6, TMCO1, TMED10, TMED2, TMED5, TMED9, TMEM123, TMEM147, TMEM14B, TMEM14C, TMEM167A, TMEM176A, TMEM176B, TMEM219, TMEM230, TMEM256, TMEM258, TMEM50A, TMEM59, TMEM70, TMSB10, TMSB4X, TNF, TNFAIP2, TNFAIP3, TNFAIP8, TNFRSF1A, TNFRSF1B, TNFSF12, TOMM20, TOMM7, TOP1, TPI1, TPM3, TPM4, TPP1, TPT1, TRA2B, TRAM1, TRAPPC1, TRIR, TRMT1, TRMT112, TSC22D3, TSPAN4, TSPO, TUBA1A, TUBA1B, TUBA1C, TUBB, TUBB4B, TUFM, TXN, TXN2, TXNDC12, TXNDC17, TXNIP, TXNL4A, TYMP, TYROBP, UBA52, UBALD2, UBB, UBC, UBE2B, UBE2D2, UBE2D3, UBE2I, UBE2L3, UBE2L6, UBE2M, UBE2S, UBL5, UBXN1, UBXN4, UCP2, UFC1, UGP2, UPP1, UQCR10, UQCR11, UQCRB, UQCRC1, UQCRC2, UQCRH, UQCRQ, USF2, UXT, VAMP3, VAMP5, VAMP8, VAPA, VASP, VCP, VDAC1, VDAC2, VEGFB, VIM, VMP1, VPS28, VPS29, VPS35, VSIG4, VSIR, VTI1B, WAS, WASF2, WASHC4, WDR1, WDR83OS, WIPF1, WLS, WSB1, WTAP, XBP1, XRCC5, XRCC6, XRN2, YBX1, YBX3, YWHAB, YWHAE, YWHAG, YWHAH, YWHAQ, YWHAZ, ZC3H15, ZEB2, ZFAND2A, ZFAND5, ZFP36, ZFP36L1, ZFP36L2, ZNF706, ZNHIT1, ZYX
